Source: Rummagene, which extracts columns of genes from supplementary tables. Genes are given as human symbols even where the study used another organism, and not in the table's order.

Genes (11): IPO8, GAPDH, HPRT1, HMBS, LDHA, ACTB, SDHA, B2M, RPL13A, TBP, GUSB
Column: pone.0088892.pdf-1-Gene

Genes (7): TBP, LDHA, SDHA, GAPDH, RPL13A, ACTB, HPRT1
Column: pone.0088892.pdf-4-Unnamed_1

Paper: PMC3928306
